Gene lists read by software from the paper's tables and supplementary files (Rummagene). Names were converted to human gene symbols, whatever the organism studied; row order is not kept.

Genes (5): OCA2 DMPK CP NRG1 CFTR
Column: fvets-12-1573555.nxml-Table_1-Nutrienta

Paper: PMC11969469
